Paper: PMC7188784
Source: Rummagene, which extracts columns of genes from supplementary tables. Genes are given as human symbols even where the study used another organism, and not in the table's order.

Column: Table_1.XLSX-S4-Unnamed_6
Caption: and the UK10K reference panel. Almost all popular imputation methods were used across studies (**Supplementary Table 1**)  Click here for additional data file
Genes (50): HLA-DQB2, FGF1, BCR, POP5, BICDL1, HLA-DRB1, DSCC1, HLA-DRB5, ZNF155, HLA-DPA1, ZNF45, TAP1, ZNF575, ZNF404, PBX2, PRRT1, COQ5, HLA-DQA2, ZNF283, DNAI7, COL11A2, PSMB9, CD4, HLA-DOB, PHLDB3, MICB, GATC, MAP1B, HLA-DQA1, LY6G5C, HLA-DPB1, ZNF223, PINLYP, GNAZ, SPATA6, TAPBPL, SLC5A9, FCHO2, XRCC1, HLA-DRA, LRRC23, CHD4, IRAG2, LYPD3, HLA-DQB1, TMEM233, DEPTOR, RAB36, MRPL51, PRKAB1
